Paper: PMC3325173
Gene lists read by software from the paper's tables and supplementary files (Rummagene). Names were converted to human gene symbols, whatever the organism studied; row order is not kept.

Column: pgen.1002635.s006.docx-0-Gene_symbol
Caption: genes not being expressed in brain, or the genes being mutated in other disorders (**Table S3**)  List of genes that were excluded as candidate autism genes. Homozygous variants in these genes were considered benign either because they were not in ROHs, were prevalent in control chromosomes, were not expressed in brain, or the genes are mutated in other disorders. Noncanonical splice site variants were also excluded. Brain expression information is based on data from NIMH Transcriptional Atlas of Human Brain Development.(DOCX)  Click here for additional data file
Genes (15): RASA2, SART3, BPIFC, DPH7, PSG7, IFT70A, GSDMC, PIK3R6, ESPN, CRY1, GEM, PLA2G12A, BGN, GEMIN4, RESF1

Column: pgen.1002635.s009.docx-0-Gene_symbol
Caption: third variant disrupts a splice donor site in OCRL (oculocerebrorenal syndrome of Lowe gene) (**Table S6**)  Hemizygous variants on the X chromosome.(DOCX)  Click here for additional data file
Genes (31): ENOX2, SHROOM2, ATP6AP1, MED14, PNMA3, ZFX, CFAP47, CCNB3, PHKA2, SERPINA7, ZNF280C, TAF7L, HEPH, ARSF, ZNF182, CXCR3, SLC6A14, MAGIX, BMP15, ARMCX1, CTPS2, GLRA2, IDH3G, DCX, NOX1, SSX7, BEX2, MAGEC3, OR13H1, GAB3, STARD8

Column: pgen.1002635.s008.docx-0-Gene_symbol
Caption: gene and for 8 patients there were no candidate genes with compound heterozygous variants (**Table S5**)  Candidate autism genes that contain compound heterozygous variants.(DOCX)  Click here for additional data file
Genes (13): SMG6, HHATL, EP400, NPBWR2, LSG1, MTTP, ITGA1, CRTAC1, STAB2, TRIP12, LDAH, B4GALNT3, ITIH3
